Paper: PMC9929255 (part 3 of 6)
Source: Rummagene, which extracts columns of genes from supplementary tables. Genes are given as human symbols even where the study used another organism, and not in the table's order.

Column: ADVS-10-2203053-s006.xlsx-Table_S3-Unnamed_14
Caption: RNA sequencing dataset of the discovery cohort, including 47 AMI‐mac and 20 Ctrl‐mac (Table **S4**)  Supporting Information  Click here for additional data file
Genes (1612): TEX2, ZNF446, ATOSB, BZW1, PODXL, GNA11, PLB1, RHOF, CAST, RAB40B, TSEN54, FAM131A, ZBTB21, POP1, MRRF, PUDP, MAGEH1, DCP2, TSNAX, ENOSF1, FGD4, WDR81, NRP1, ZNF358, C6orf62, CHST15, SLC28A3, ZNF224, GAA, TAF6L, PTTG1IP, CHRNB1, RALB, ZNF711, DNAH14, ADARB1, TMEM44, FCMR, MTAP, CS, SDSL, GK5, CSRP2, VASP, UCHL5, OCSTAMP, SH3BP5, SLC38A12, RAB32, PNMA6A, USF2, SIN3B, SPOCD1, STARD8, NAPG, VARS1, DENND1A, PDCL, CUL2, SOWAHD, ACAT2, TAPBPL, RAB38, ZFP91, SULT1C2, NAA35, AMZ2, GLIPR1, RAB36, TMEM60, ZNF597, PPP1R13B, AP3M2, BCAT1, CTSZ, AK5, THAP11, TCEANC, ZBTB42, MYOM1, ITGAM, ANO5, TRIM69, DRAXIN, DENND5B, IDUA, L3MBTL3, CCDC50, XPR1, TIPE2, LRCH1, PFKP, NAA30, NUDT14, SLC25A25, MYBPH, CCDC92, PRAG1, TRPV1, FAAP20, BTBD2, SRRT, SCG5, SEC14L2, THAP2, ANKRD13C, EML2, RHOBTB2, FZD8, PPM1B, ANKEF1, CTIF, TULP3, POC1B, FANCE, DIRAS2, UTP6, PSMB10, SERPINE1, FGD2, POC5, CAVIN1, SH3RF2, NABP1, ARFGEF3, CCL22, NSMF, FCRLA, EIF2A, SMPD3, AOC1, DDB1, RAP1GAP, CLK2, STK25, DENND2C, CTNS, IL17RC, DYNLT2B, STK11, LAMP1, RTL5, S100A13, MED29, CSPG5, LANCL2, IL36B, SPSB1, EMC1, IGFN1, RTCA, RUVBL2, ZNF799, FAIM, GMEB2, SEPTIN1, COL22A1, NQO2, SEPTIN7, PBXIP1, DCAF11, ALCAM, C19orf38, RNF19A, U2AF2, CREG2, ALDOC, PRMT2, MYOF, STARD4, PHYHD1, ZNF436, WASHC2A, MTA1, TARDBP, NELFA, SMYD4, ACOT4, DNASE2B, SPINT2, ANKRD29, MANEAL, TNFRSF10A, TACC2, DNAJC24, MALT1, BCL7A, TRIM3, TERF2IP, HMGA1, EIF4B, USP2, HAVCR2, KIAA0753, KIF21A, ATP6V1D, MYEOV, RBM11, MAP2K7, EGR2, NEDD9, PPP1R3E, RASL11B, CIITA, APOL1, DUSP19, ZNF420, CRISPLD2, DENND2D, ALDOA, ANKRD6, RFK, STAC2, SLC10A7, CBFA2T3, PER2, GAK, ZNF668, FLII, ZNF3, TOGARAM2, ETS1, EPB41L1, ATG4B, CRABP2, S100A16, ZNF596, IARS1, ZSCAN2, CCDC9, JARID2, MTNAP1, MARK4, NINJ2, GJA5, KRABD3, TEPSIN, CASS4, DRC12, TMEM42, TBC1D8, KLHDC10, PMFBP1, PNISR, TIGD1, HSPH1, KLHL9, C1orf198, ST6GALNAC6, SMU1, SH3BP2, RNF113A, MAP4K3, ZNF10, RBM38, INHBA, DGAT2, NAGLU, CNIH4, NIBAN2, PHETA2, OGDH, BLZF1, EPS8, DOCK5, TM4SF19, SUCNR1, TLR5, RNF128, ZNF316, ZNF865, CSPP1, TAF8, SLC25A29, ZNF512B, MYRF, MRS2, TPRG1, FERMT3, KLF11, LASP1, OPA1, OTUB2, CCNY, GNG5, CSF3R, NSMCE3, MYO1E, NRBP2, PTK2, ARMC8, KCNMB3, DVL2, NINL, GMPPB, DUSP18, RBMS2, FAT1, FAM149B1, G3BP2, RPL17, LAMA3, CERCAM, CARMIL1, REEP1, PLD4, XPA, RARG, CWF19L2, TIGAR, MDK, ATP8B2, ERRFI1, HNRNPH3, PHOSPHO2, ZNF789, FGD3, ARHGEF1, ATP6V1H, SMYD2, SMAD6, ROCK1, DNAJC28, PPM1E, EMILIN1, SH3BP4, VEGFB, SYT12, CDK2AP1, FAAP100, MARCHF9, PHETA1, HSDL1, CCAR2, FZD4, HEYL, SEMA6C, ACBD4, HERPUD2, PWWP2A, LRRC75A, SPEF2, PLAAT4, DRC9, FGFR1, LMNTD2, SMIM13, PPM1N, CTSB, CA13, ZNF302, ABCD1, PPP2R3A, SLC5A6, IFT54, ZNF891, MROH7, ZNF639, STUM, PNPO, RNF168, HECA, ZNF44, PNPLA8, PRPS1, F3, LRP12, RAVER1, ALPK3, ZNF671, COL6A3, CDC50A, ALS2, ALPL, GALT, ADGRE2, ZNF804A, LRP8, CNEP1R1, TUBA4A, BICDL1, DZANK1, PPP4R1, TRIM33, ABCD4, PCTP, ZDHHC23, PDLIM4, RCN2, KCTD10, NAPB, BAX, TWSG1, CD276, PHC2, PRXL2A, RRAGB, MTHFD1, CREB1, MAST4, SHANK3, DUSP14, PAQR8, EFEMP2, FCRLB, ACRBP, KCNMA1, TBL2, CYP2U1, SERTAD2, NACC1, SAT1, UGDH, C1orf159, GPD1, TSPAN17, SYP, NSUN5, CUTC, ZNF133, PLIN4, RGS1, TMEM151A, CAMK2B, SHC4, USP20, EPB41, MYOZ1, LRRFIP1, SYNJ2, PPARG, ZNF691, RAC2, GSG1, UBE2M, SLC47A1, RAB7B, DBN1, ZNF397, CTSO, UACA, ARHGEF2, SLC12A6, KIAA0040, CAMK2G, CENPT, LRRC3, CRY2, COL7A1, AP3S2, FCHSD2, OXER1, RBMS1, RNF215, MEF2D, HSPB7, MRPS6, SLC39A9, SYPL2, ARMCX2, LINGO1, IKBIP, BRMS1L, TLE1, DIAPH1, COLGALT2, DLEU7, JADE3, VAT1, PLEKHF1, MRPL49, MTHFSD, GGT7, ZNF222, SAMD1, CREBZF, ELP4, OPLAH, PPP5C, MIMS1, RUSC2, CCDC120, LARGE1, TMEM220, ELL, MAPK12, MRI1, IFI30, SPRY2, GLS, DEGS1, MAPK13, CREBL2, HDAC7, MFSD12, CCNYL1, RASA1, ALDH5A1, LAYN, SLC6A7, LZTS3, ELAC2, PPP3CB, ALDH2, FAM114A2, NPC2, TRIM47, DUSP5, ZFP1, HEATR6, ZFHX3, TUBGCP5, IP6K2, UBB, GPC4, GPATCH3, SLC15A3, BAP1, GFOD1, KREMEN1, FLT1, IQGAP3, CHST10, RALGDS, ANKRA2, NPIPA1, STRIP2, CAB39L, TMEM223, ASB2, LIF, GATAD2A, SEC22C, CCDC134, ICAM5, YWHAQ, CD79A, ATP6V1E1, COQ4, TC2N, ELP2, NRIP3, METTL13, CD2BP2, IFFO1, NCAM1, KIFAP3, LGALS3, SPSB3, TACSTD2, SRM, DSP, RRP12, METAP1, MAPRE1, FBXL3, LEO1, MINDY1, OVOL1, CACNA1G, SLC35G2, CAPN7, MAP3K8, INPP4A, DCHS1, HIC2, BMF, UBE2D4, METTL18, CPNE2, PRR5, CXCR4, TNFSF14, ECM1, OXR1, SPRED2, MAGOHB, TNFRSF14, HOMEZ, SULT1A2, CCDC106, SLC2A8, FAM117A, DNAJB2, RPUSD3, AHI1, RAB4A, EHD3, SHQ1, PREX1, CLBA1, AMDHD2, MRGPRF, TMEM161B, LCP1, RNF144A, CYB5A, UPP1, RIMKLB, KATNA1, VPS26A, YIPF1, UGGT2, ARAP3, GUCY1A2, ZNF582, MS4A14, NAF1, SPG7, FTL, ZNF554, H1-10, SPON2, SLC25A1, NCKAP1, PHAX, KDSR, PGGHG, SEMA3A, OTUD7B, CBLL1, SDS, UBA5, MICAL2, CXXC1, DYNLL2, GAB2, MS4A6E, CEACAM21, PHKB, NSL1, ZNF354B, ACADM, TRMU, KBTBD3, STOX2, PATJ, SGPP1, HSD11B1L, RETSAT, FYTTD1, UVRAG, IL1RN, VANGL2, IGSF8, CALM1, MTURN, FBXO10, APBA1, EXD3, RUBCNL, LETMD1, NPTXR, SEC31B, PLD2, EMP1, DUSP7, ZNF772, NAA50, EIF1AD, TBXA2R, REPS1, CSRNP1, DR1, UCHL3, SSR3, WDR83, MTSS2, ASPHD1, RTP4, PBLD, NBPF1, CRAT, CCND1, TRIM9, ATL1, COPG1, ITGA3, TAMALIN, SH3GLB2, MBIP, APBB2, DUS1L, SPTBN2, RBFOX2, JOSD1, HPCAL1, ENTPD7, LBH, CPLANE2, TOLLIP, ZNF641, CRHBP, SGTA, LONRF1, TMEM114, ERGIC3, TRAF4, ZNF584, FANCA, SIRT1, SLC66A1, SLC4A2, KLF9, CAMK1D, COL11A2, AFAP1L1, NR4A3, MBTPS2, LRRC8A, GLI3, ZNF568, SLC17A9, ZNF543, PDE6G, LDHAL6B, EPN1, ZNF319, ACSL4, EGR1, PCED1A, TMEM217, HDHD3, NT5DC1, B4GALT6, LXN, ZFP3, DEDD2, TUBB6, NARF, TRIM35, HARBI1, SLC67A1, MAPKAPK5, USP49, ENPP2, WDR70, NFAM1, HPGD, ARRDC1, NGLY1, TIGD2, IRF2BP2, TRIB1, SMIM29, SLC16A10, CDC40, AP3D1, FBXO38, HINFP, DAGLB, GPALPP1, SLC4A8, KRABD4, SGK1, STRBP, FYN, TENT4B, TSLIG3C, LMF2, ASB6, IL13RA1, PECR, MIDEAS, PDIA5, CD59, CFAP58, ISM1, GALNT14, GNAI3, HEBP2, EIF4H, PTEN, NES, EVI5L, SHANK1, FAM43A, PAFAH1B2, GSDMD, NBPF14, TRIM54, MZT1, CTSD, ACOX2, SOX13, COL4A1, ZBTB7C, RNASET2, TMEM43, ZNF174, MARVELD2, FBXW4, CDK20, GPBP1L1, MAN2B2, NPAS1, UBA3, PPARD, TM7SF2, PPP4R3A, ERMARD, DDHD1, ACTMAP, HDAC9, STX1A, SCARB1, TBC1D10A, FXR2, PRUNE1, MATK, OSBPL8, IRF5, MEX3C, POLI, EPHX1, PDLIM5, SYNGR1, NUDT5, KCNF1, CDKN2A, TYRO3, HSD17B14, KANK1, RAB6B, SUGP1, LIX1L, ITGB1BP1, ZNF559, TRAPPC11, RASAL2, NUAK2, SMIM8, CD55, GOLM2, CHSY1, DNASE2, KANSL1L, LPAR2, LAT, TTC33, TNNI2, STRIP1, PSTK, RTN1, NR2C1, ZNF480, MAP1A, CPEB1, ARHGAP23, APIP, TIMP3, TMCC2, ZNF879, HEATR3, NEK6, MAD2L2, HRK, TRIM62, TNFRSF1B, NT5C3B, CARM1, BTBD3, GID8, BTN3A3, FBXO25, CAV2, ZCCHC4, THEM4, CLCF1, TOM1, ITPRIP, YAE1, GPC3, SPATA7, LANCL3, GGNBP2, DHRS7, DCDC2, ZNF658, KCNJ1, SEL1L2, UNC119, SZRD1, GLB1, PLS1, TMEM64, PCBD2, TBC1D10C, FNBP1L, LIMS1, MAPRE2, MMGT1, WDR77, TNFSF4, TOP6BL, ABCB8, HACL1, RAPGEF3, MTPN, MAP3K5, KLHL32, KCTD9, AMY2B, INSM1, KHDC4, TMBIM6, TBX21, DORIP1, RTN4RL2, RBP7, ITGBL1, TOMM70, SLC25A17, ARHGEF19, CCDC146, DLG5, SNRNP48, EID2B, GRIN2D, ZNF550, CLN8, SGMS2, STIP1, DNPEP, MOB3B, ORC2, BTBD1, ZNF284, TBC1D23, PDLIM7, LSP1, RAI14, ARL15, SLC38A1, NOMO1, MIIP, GLI4, GRK5, GSPT2, GLTP, CARMIL3, CD320, SEMA7A, STX4, SPATA2L, MYPN, JDP2, MYO1B, CDPF1, SH3RF3, NUP205, AFTPH, BAK1, GLB1L, CSPG4, UBR7, GREM1, RADX, SLC30A9, TSPAN32, HOOK2, ZSCAN26, SHB, RBM7, C1orf226, ANKRD26, SLC30A3, ZNF791, PABPC4, VIPAS39, RPRD1B, BRPF1, MED16, NEFH, AIG1, UHRF2, JAML, CCDC91, GRINA, PSTPIP1, NPR1, MTMR1, CA2, PBX4, KIAA1210, PLBD2, TMCC1, STBD1, DPF2, TRAP1, YWHAZ, CNNM3, KAZN, SLC38A9, EIF2AK3, C2orf69, ZNF124, DLL1, LIMK1, CDKN1A, LTB, PTPN7, R3HDM2, ZNF248, HCFC2, TMT1B, ORAI2, FMC1, QRSL1, ALOX15B, NR2F6, AZU1, VMO1, GPAT3, PRSS36, PRSS22, DNAJB5, RGS20, ATP9A, KANSL1, PFKFB2, PMM2, DCLK2, RAB14, ZDHHC1, SUMF2, FAM120A, MMS19, SRGAP1, CTTN, KCNJ5, RPL41, MCAT, PLOD2, ZNF30, ARRDC2, SARM1, MNMIP1, CCDC71, IKBKB, FNBP1, DDX24, SETD4, STK10, DLST, ZNF280D, DTNBP1, PEPD, SYNJ2BP, RAB2B, FZD3, BTRC, TBC1D22A, MRAS, IER2, ADA2, NMRK2, TVP23C, CES4A, MOSPD1, RUNDC1, FERMT2, NDUFAF6, METTL4, TIA1, URGCP, CSF1, ZNF775, COLQ, FAM168B, FRMD3, IFT20, ZNF346, SLC22A4, OSCP1, BLOC1S5, NDRG4, NAAA, PBX2, ADD2, TIMP4, TDRD9, TMEM185A, FRMD6, STAP2, WDR82, DKK2, MTRFR, HNRNPM, HPS1, MTX2, FDX1, SLC25A46, NBPF11, AMD1, NRBP1, CYP27B1, PEX11A, PSKH1, NTPCR, DHX38, ARL14EP, AGAP9, RUMY1, HSPA6, ZKSCAN7, CCND3, TEAD3, CALU, PPP2R1A, OAT, BLNK, PER1, TPM3, MRPS27, LY9, LONRF3, IGFBP6, ZEB1, WNT2B, SLC1A4, LMF1, FAM229A, AIFM3, FASTKD1, KANK4, RASGRF1, HS6ST1, SLC30A1, SLC24A4, UCK1, FBXO28, ZNF366, GPER1, TRIM28, ZNF714, THOP1, FOXK2, YTHDC1, C2orf92, PDGFC, AXIN1, IL2RG, ZNF689, MID2, PYGO2, TMEM163, CIZ1, CHI3L1, CLSTN3, BTBD10, TNFAIP1, KLHL27, CFAP410, PATZ1, HSF4, RABGAP1L, LIPG, GHDC, MEI1, ZNF217, PLXNA2, LPL, VPS37B, APH1A, PMEL, RSBN1, ARSG, COL8A2, CRACDL, DPH1, TNFSF15, OSBP2, TRPM4, KANTR, FHIT, AOPEP, C19orf25, ZNF784, MEP1A, DCSTAMP, DUSP6, ATF3, LRRC28, ATAD1, GEM, NCAPH, IL36RN, GFM2, PHTF2, HMGCR, SYNGR2, ZBTB18, GPR160, POMGNT2, FBXL4, MDGA1, WWTR1, CCNA1, PIK3C3, NVL, SMAD7, GDI2, FHL1, WDR1, PHYKPL, MRPS30, TBL1X, PGM2, CSTF3, CNBP, ACTN1, FBXO9, TIAM2, DUSP2, HLA-DOA, TMX3, PERP, SORBS1, UBA2, RBM22, CCNH, PRR16, PPFIBP1, PNN, LDLRAP1, ZNF501, MRPL44, TNFRSF12A, STX2, SEPTIN9, ERMAP, BCL2L11, ISOC2, MYADM, BIN2, RPGRIP1, GAL, PRDX6, PACRGL, NXF3, ARRDC3, CAPN3, ERCC2, RBM14, SLC38A2, WDR47, RFLNB, EIF4E3, SPATA13, QTMAN, MYL9, INTS7, ZFYVE9, TTC5, EDC3, KMT5A, LTBP3, PLEKHO2, DPH7, COX20, ITGA11, BCLAF3, B4GALT7, ARHGEF37, PLAC8, RANBP3, NPRL2, HOMER1, L3MBTL1, DENND10, UBE2V2, NDUFAF5, PEX13, SRSF3, CD68, GSKIP, WDR53, FXR1, TMOD2, ZBTB20, ADSS2, ITGA7, FEM1B, ZSCAN9, LYSMD4, LONP1, ZNF747, CMAS, GOLGA7B, MAGED2, SUPT7L, HNRNPAB, CRTAP, LARS2, FCGR2B, PFKL, ADRA2B, OXSR1, FYB1, NT5E, GNPTG, DDO, GRIN3A, MRM3, RCSD1, MGAT3, MTIF2, PPOX, HHAT, MESD, ACBD6, PCDH1, CCDC149, ATP1B1, GAMT, ATP1B4, RUFY1, SAYSD1, ANKRD63, RUNX3, ATG14, ZNF613, HES2, FBXO44, BHLHE40, DVL1, FSTL3, ENTPD6, TMEM131L, OGG1, PRKCA, EPN2, TCTN1, HABP4, KBTBD11, ZNF629, RGS16, DCAF6, ABCB5, GALNT12, SH3GLB1, BCL7B, HNRNPA2B1, MRTO4, AFG3L2, TAOK3, SLC35D4, ZNF697, SCIMP, ABHD14A, PIGV, TTC23, H1-0, TTC39B, TSPAN10, PANK4, KLHL41, SLC9A7, EOLA1, TBC1D1, FAM228B, EIF4A2, ACP5, ZNF773, DLGAP4, BACE2, MYO1D, NAA16, RGCC, DPP7, ADO, NUMB, CXCR5, LCA5, MRPS25, METRNL, BAG3, THAP4, CSTF2, C12orf60, BST1, CIMAP1B, PTGDS, RTL8A, ZW10, SRD5A3, GFI1, LRRC8B, MFGE8, ITGAX, ITGAE, ST7, CBLB, KLHDC8B, HMG20A, KLHL20, ERMP1, PTOV1, THAP12, WDR59, ZNF620, DOCK2, HIRA, PHACTR1, TOMM40, SEC63, WDR45, PHLDA1, NFKBID, LIMCH1, CSNK1G3, SLIT3, TATDN3, EXO5, SLC9A2, CIAO1, CCDC159, SLC25A23, EDNRB, PEBP1, ZNF785, MAPKAPK3, PRNP, SERBP1, CLU, ITGA2, DBNL, CNKSR3, ZNF354A, FAM110A, DGCR6L, HSPBAP1, RSPO4, KLHL2, XDH, ZNF175, MYO18A, TIPE3, MICU2, KLF6, STK38L, PIGR, KANK3, SH2B2, CCND2, AK1, RAB34, C11orf21, CLDN12, EPS15L1, ZNF33B, CLCN4, RNGTT, FER1L6, KDM4A, HNRNPLL, SHPK, NUDT3, CD1A, NT5DC3, TTBK2, NXPE3, PYROXD2, DUSP4, ADGRE5, SLC15A2, NR6A1, SIRT2, PRKRIP1, RDH13, FAM81A, MFN1, DNAJA4, RNF146, C12orf76, ZNF354C, TMED5, WDSUB1, STT3A, ZNF226, ZNF277, BBX, ZFP82, DENND3, IGHMBP2, LYPLA1, METTL16, CHIT1, WDR5B, PET100, SLC60A2, COL5A3, RP2, SDC1, ANKRD36B, KBTBD4, DHRS12, PIGM, AACS, BTN3A2, RASGEF1B, ZNF266, GNG12, DNAJC1, GPCPD1, MFN2, HSPD1, GPAT2, SIRAL2, ZNF710, SPATA12, ISYNA1, PRKCSH, MAP7, ARSA, SMAD2, COBL, SNX14, CYRIA, DOT1L, ITGA5, TTC9, HCST, ZNF875, UBTD1, PABIR2, CSNK1E, TENT4A, THRB, FBXO42, LIPT1, RHBDD3, PTPRN2, ABLIM1, RHBDF1, SLAMF6, TSPYL5, DHRS11, RHOC, PRRC1, HNRNPK, NIPAL1, ZNF324, GABBR1, POFUT4, PCDHGC3, RPS6KC1, PGM3, PDHX, ERP29, TRAPPC6A, EAPP, MTMR4, ACTR1B, RAB3IP, PPME1, CHURC1, ERI1, STAT5A, GKAP1, CD37, PRKCB, ZNF70, CYGB, PAN3, TRPV2, PCARE, RFX2, CLMN, RBM39, CYBC1, CAB39, PAK1, CAP1, EIF4G1, NEU3, PIGC, PLPP6, SERPINF2, PHF21A, ETFBKMT, CBR3, LILRA2, PCNX2, AQP9, SCAMP5, SLC18B1, ACSM3, GIPC3, PRKG1, FBH1, ST3GAL5, TOB1, DNAAF5, CYB561, CEP85, SLC16A13, HAPSTR1, FAM168A, IQSEC1, SLC35D2, SMAP2, SCAPER, ZG16B, RMND1, ATL2, TRIM44, ICE2, STAMBP, MRPL47, KAT8

Column: ADVS-10-2203053-s006.xlsx-Table_S3-Unnamed_15
Caption: RNA sequencing dataset of the discovery cohort, including 47 AMI‐mac and 20 Ctrl‐mac (Table **S4**)  Supporting Information  Click here for additional data file
Genes (231): ATP1A1, ZNF517, MTMR8, STYXL1, USP53, SERAC1, ENTPD4, EEIG1, RIC8B, ARL4C, FADS3, RAMP1, HMCES, ZCCHC14, PSEN2, ZNF211, BMERB1, TYW1, CD164, BCL7C, PRLR, NDUFB6, FAM217B, SLC49A3, RAB11FIP4, SSH1, MICB, PTPN6, ZNF286A, CCDC88A, MLXIPL, ZCCHC3, IKZF5, ACBD5, ECSIT, ATP5MC3, NDUFB9, DHRS13, SEMA6B, PTBP2, NAA10, TMEM121B, LMO4, RANBP10, VPS9D1, MRPL24, PEMT, ZNF227, ATP5F1A, ZFAT, CERK, ZSCAN20, MAP7D3, TRIM8, DDX43, KIF3A, BRWD3, ALDH1A2, GDPD5, BRD10, FH, CTNNAL1, ZYX, FARP1, CCL24, XTBD1, ATXN2, ST6GALNAC4, HMG20B, RPS6KA1, UBL4A, CPSF4, MDH1, PDK1, ZCCHC8, HM13, GPC1, ZMAT3, HOPX, HK3, GYPC, PPP2R5A, PPFIBP2, LGALS9, PABPC1, RUFY2, TIPARP, PAPSS1, LYZ, TAF4B, GSTO1, AKR7A2, EIPR1, ITM2C, CHST7, KIF17, PPP1R14B, NDUFS8, ATP2B4, IRF9, EXOSC5, WWOX, ZGLP1, IRF8, MPC1, LBR, EXOC2, HMBS, TRMT10B, SPMIP4, ZNF852, ANGEL2, PLPP1, ZNF22, SPRYD3, PHOSPHO1, RPAIN, SLC16A3, ESRRA, POLR1G, NRGN, ZNF433, COX5B, TGFA, TXNDC11, FKBP1A, TIE1, CFAP68, ATP5F1D, MYLK, FBP1, NUMBL, OXNAD1, FAAH, CUX1, ZNF557, BTN2A2, PDHA1, SHOX2, CPNE6, TRNP1, ZNF200, CPEB3, ACO2, WFS1, FAM20C, ZBTB7A, VHL, HSD3B7, WWC3, AKT2, ZNF398, TBC1D10B, PGK1, PPWD1, SETD3, KCNJ10, MRPL37, ASCL2, NCLN, ABHD18, FMNL2, ZNF84, MMP9, FBXL2, TMEM268, TRAPPC2L, ITGB2, CD300LB, GSN, ERN1, SLC4A1AP, TRPM8, MYO10, ANXA11, COQ7, GCLC, ZFTA, GALNT3, B9D2, CBX3, HTRA3, BPNT1, TLN2, FAM89B, PHF13, PAQR5, MMP7, ERCC1, PNMA1, CENATAC, PRPF39, TCHH, RIC8A, NBPF15, SLAIN1, UQCC1, ATP1B3, CD1B, COQ9, KCTD15, SLC25A38, SFRP4, LPCAT2, ACOT7, CHCHD10, MRPL40, SLFN5, KATNB1, SNRNP35, ATP5F1B, ALG8, CD1C, NUP54, PTGS1, METRN, CHTOP, MIA3, TRAF3IP2, PRMT6, SH3BGRL3, METTL6, SIRPB1, CD300C, TMEM102, PWP2, MPDU1, HDX, MPC2, RAB40C, BOLA3

Column: ADVS-10-2203053-s006.xlsx-Table_S3-Unnamed_16
Caption: RNA sequencing dataset of the discovery cohort, including 47 AMI‐mac and 20 Ctrl‐mac (Table **S4**)  Supporting Information  Click here for additional data file
Genes (56): ADAM15, WAC, RORA, RUNX1, SNX19, ZNF655, ACAA1, STAT2, MRPL16, ANGPTL6, LIMD2, PDHB, CRNKL1, PAG1, PSEN1, NLN, CCDC51, PCCB, WSB1, IMMT, WHRN, FOXRED1, JMJD8, DDX41, SNRNP25, OXA1L, TREM2, OGFRL1, MZT2A, PTMA, WWC2, ZXDB, SGTB, FLCN, TUFM, ANO10, MEAF6, USP36, KMT5B, NDUFA10, PEX12, MEFV, TP53I3, THOC3, MMAB, UNG, FMR1, XRCC1, ZEB2, CCNT2, SDHC, GALK1, SDHA, TWF1, C17orf75, SPART

Column: ADVS-10-2203053-s006.xlsx-Table_S3-Unnamed_17
Caption: RNA sequencing dataset of the discovery cohort, including 47 AMI‐mac and 20 Ctrl‐mac (Table **S4**)  Supporting Information  Click here for additional data file
Genes (1150): CPSF3, RRM1, HMMR, SGO1, TMEM45B, SLC35B4, CNNM4, LCLAT1, IQCC, DDX5, ATIC, N4BP2L2, SPDL1, MGAT1, ING1, SLC6A6, C21orf58, SERTAD1, TCTN3, HAUS5, MMUT, TMEM140, MXD1, DESI1, RUMY2, CENPP, KIF18B, PMS1, CHMP1B, CEP83, C4orf46, GORAB, THAP10, DIP2C, PTPN13, VPS35, TFPI, DDIT4, ZNF580, RNF103, UBXN2A, GATB, VARS2, SKA3, ALKBH1, SYNE2, HENMT1, SLAMF9, PKMYT1, ARHGAP33, DEPDC1, LIN9, WDR11, RAD51AP1, KIF4A, GSTCD, CENPW, PASK, HMGB1, TUBB4B, CHEK1, IFT80, PPP6R2, CST7, MRE11, BRD7, ADAMDEC1, PRPF4, E2F2, VRK1, TMEM248, BBS7, L2HGDH, NUP210, DCTPP1, CKS2, RAD9B, TMEM115, RPAP3, LOC102723475, ZNF829, HYLS1, CNBD2, TICRR, PDE4A, SOWAHC, NUCB1, LMAN2L, NR4A2, MLH1, CYP51A1, RCHY1, MELK, ARG2, MAP1LC3B, ATXN7L3B, KMT2E, SARS2, SMC1A, DERL2, CDK1, SMC2, TMEM161A, SHKBP1, FIGNL1, QNG1, MCM3, PRIM1, RFC3, ADPGK, CHP1, SMC3, ORC1, SLC50A1, FKBP11, ALG10, C4orf33, KIF11, TMPO, CPAP, FANCM, SRSF5, XYLB, TMEM91, GCC1, RAVER2, HLA-G, TMEM135, RBL1, HTR2B, BIRC5, POLA2, HNRNPL, ADCY1, GTPBP8, TMEM250, KDELR2, CD6, CMSS1, CCDC34, MKKS, CATSPER1, SEL1L3, FANCB, NEURL1B, L3HYPDH, C5, MMS22L, ARHGAP19, BORA, SUZ12, GNG7, CPT2, SKA1, BAG6, ZNF180, C5orf34, DNAJC9, EIF1B, PABIR3, FIRRM, RFC2, HAT1, FOXM1, H2AZ2, AFG2A, SLC44A1, DDIAS, ZNF85, KATNAL2, THNSL1, SUCLA2, CES1, SGSM2, TRMO, INCENP, CTSS, MOK, GALNT6, GTSE1, SPEG, CENPU, CIT, ARAF, RNF24, KNSTRN, CLIP2, CCNI, CLEC10A, GMPS, NMT1, DHDDS, FTH1, EME1, ISCA1, AMDHD1, FRRS1, SACK1D, SERP1, ZRANB3, AKR1B1, AKR1C2, SLF1, BCLAF1, SMARCD3, FANCI, RBBP7, STX5, FAM110B, MIPEP, SLC22A16, GEN1, MXD3, CEP57L1, CEP78, RNLS, NEDD1, MBOAT2, ZWILCH, CNPPD1, GGH, CDK2AP2, PIGH, ALDH1L2, UBFD1, MCM7, BRI3BP, ATAD5, PSMC3IP, MND1, SCD, CENPN, PRIMPOL, OXCT1, POC1A, CDC16, FANCD2, CSE1L, THAP3, ZFAND5, CCDC77, KIF15, C1orf115, NAA60, ANP32E, CHMP4C, SFXN2, CACNB3, PLIN2, KIF20A, PTTG1, TMEM150B, GNG2, WEE1, ZNF486, CWF19L1, DBF4, CLN5, ZMYND15, ORC6, CHAF1A, PILRA, RAD21, SSX2IP, RACGAP1, FDPS, MARCHF5, PSPN, CCDC14, NUDT17, ADCY4, BRIP1, TTK, NUDT8, ADPRH, CNTROB, TUBG1, ARHGAP11A, GINS1, TGFB2, ZGRF1, FYRD1, HMGB3, CDC6, BDH1, KPNA2, BLOC1S2, NIPAL2, MYH10, NMT2, SAR1B, KATNAL1, MNS1, CTBS, EXO1, ARMCX6, RAD51D, RAB8B, EAF2, MTBP, MIF, NUDCD3, PRIM2, SCRN1, THOC6, ATRIP, RAB1B, DIAPH3, KLF10, NOL4L, ABCB7, ADCK2, ITGB3BP, SPAG1, UBE2K, LPIN1, STAT3, ARMH3, ZNF530, R3HCC1L, YTHDF2, DGKI, FCF1, CENPF, DNAJC7, CCNE2, ASF1B, LLGL1, SMURF1, KDM5B, RINL, NRM, RBMX, PRPS2, ALG2, DONSON, TRIM38, PIGA, SBDS, ERLEC1, CDK2, MTF2, STOM, HERC4, CCDC15, TK1, LPXN, PLK4, GABARAPL1, TMEM158, TMEM106C, NCAPH2, DHFR, DTL, CKAP2L, MXRA7, ME1, EPHB1, CEP43, TDP1, ATAD2, ESR1, MICA, MCM6, CHEK2, ACVRL1, ITPRIPL1, CP, ARFGAP1, TAF1B, CMTM8, ANP32B, TTLL5, CPAMD8, RFC5, SPI1, TTC14, SELENOO, ARIH2, SLC31A2, BUB3, PTGES, DCTD, CDC25A, CCPG1, POLE2, HIRIP3, CBX5, FBF1, CCL28, GLMN, KIF2C, APOBEC3B, SYDE2, ETNK1, MCM10, RNF26, CCNE1, AKR1C1, HPGDS, GRB10, DEPDC1B, TMEM41B, HSPA1A, HMGB2, NCAPD2, GDAP2, CDKN3, MSH2, DSCC1, HJURP, ITPRIPL2, GPSM2, ZNF618, MKI67, DDX11, ZNF45, RPL22L1, SHCBP1, TUBB, NUDT7, ZNF551, PM20D2, XRCC2, LYPD3, C3, EMP2, TBC1D20, POR, NPRL3, TEX14, TREM1, SERINC2, RTF1, H2AX, FAAP24, XRCC3, NCAPG2, CEP128, MAFK, PLS3, SAE1, UHRF1, PIMREG, UBE2C, KIF9, OSBPL9, CEBPZOS, MYO6, SAMD13, PLK1, ATMIN, CDC25C, KIF18A, SEPTIN4, WRAP53, P4HA2, DEK, S100P, LMNB1, RASSF3, SPECC1L, LRP10, IDS, SAXO6, DHFR2, AP5Z1, CCNB2, TOR4A, ALG13, TRAIP, INPP5K, TP53RK, AMOTL1, CIBAR1, HELLS, CDC25B, TYW1B, MBLAC2, BUB1B, CDC45, CRELD1, USP3, CROCC, ANGPTL4, TRAM1, NADSYN1, BIN3, PREPL, PCID2, LRRC41, MCM4, EXOSC10, CBR1, IGF2BP3, METTL15, CSTA, TMEM71, SGK3, PIGZ, STMN1, CIP2A, CYP27A1, NSD2, SPCS3, POFUT3, GADD45B, FAM111A, BACH1, KIAA0513, FAM111B, SPAG5, SKP2, ODF2, GINS2, CRTC3, MYBL2, BRCA2, FBN2, ERCC6L, XPO1, MAP2K4, DCLRE1A, SEPHS2, WWC1, EHBP1, PIGO, BLOC1S3, PLEKHB2, TNFRSF10C, PANX2, ZIK1, WDR62, KIF23, USF1, TALDO1, NPAS2, KLRG1, NUP160, IGF2BP2, DCK, PHLPP1, RPS6KL1, CDC7, CHPF, NUSAP1, CDKN2D, H1-2, CDR2, EPB41L2, ROM1, KEAP1, AKAP6, PTCRA, HLA-A, FBXO4, TSLIG1, SLC45A3, NCAPG, FANCC, CLPTM1, EBPL, PKP4, RAD51C, RMI1, NUDT1, ELMOD3, JADE1, CENPI, PRICKLE3, WIPF3, TRAFD1, TOPBP1, VMP1, GPX4, ABLIM3, PRELID2, POLD3, PKN3, NDC1, NAP1L5, CUL3, LEPROT, HSD17B7, MGAT4B, SPC25, CTSV, PTCD3, LRPAP1, ABCB10, UBE2D3, KIF14, HLA-F, ACSL3, CDH1, CRTC2, CDCA4, SKA2, GMCL1, RPL39L, CDCA3, JUN, RFC1, RCCD1, TARS3, MECR, C3orf62, PLPPR2, PRR11, CKAP2, ANLN, NUCKS1, PTGES3L, FAR2, ANKDD1A, NET1, BUB1, LTBP2, GATAD1, NOL3, IFT22, MED8, TCOF1, PCBP3, MYBL1, MAX, CHFR, SIAH2, CLSPN, TSKU, ANKRD10, AK8, GLRX, SPC24, GINS4, SQSTM1, B3GLCT, SIVA1, NDC80, PHC1, MCM5, DAAM1, PIGN, CENPQ, DEPDC7, LAMB1, SNX27, TCEA1, UBE2T, MASTL, FANCL, MCM8, ZFYVE27, PXMP2, TUBGCP3, PRKACB, MED28, MKRN2, FAM124A, HLTF, RFWD3, PCNA, TONSL, MPHOSPH8, RSRC2, NQO1, RTTN, TMEM255A, ACAD9, CXCR1, BET1L, LMO7, LPCAT3, TAF9B, RNF121, ZWINT, CCP110, NECTIN2, RARA, TROAP, SLC25A20, TPK1, TBC1D31, CASP2, TKT, GPD1L, CARD19, TM9SF3, NLRP1, SNRPA, C9orf40, MSH3, LAS1L, TTF2, ETAA1, RAF1, ECT2, CEP89, WDHD1, ASPM, CRACD, TMEM259, TRIM59, PGAP2, CYB5R3, RBM43, CHPF2, KNTC1, RWDD2A, YIPF4, CSNK2A1, ORMDL1, CYP19A1, MGME1, APLP2, CDKN2C, HCN2, LTBR, DLGAP5, RAD54L, ADTRP, RAD18, WDR76, PHF19, DNA2, PLPP4, MPHOSPH9, POLD2, TLK1, RNF227, PDE7A, ACTL6A, TTC19, HFE, TMEM97, GOLM1, SUDS3, EHHADH, RALA, DSN1, DFFA, ZNF544, YIPF3, ADGRA3, NCAPD3, GPR157, RNF10, LYNX1, TAPBP, DUSP1, HAUS6, CSGALNACT2, PSRC1, RCC1, KLHL21, GPR27, MSH6, NUF2, VLDLR, KANSL3, THADA, ALG6, EMB, BRD4, TOP2A, EBP, MT-ND4L, WDR45B, LZIC, CCDC150, RTKN2, PRKRA, POLH, STN1, MMP8, TCTA, TOR2A, CEP55, ABHD4, TMEM167A, MCM2, TMEM201, BARD1, UNKL, YEATS4, ADGRG6, CCDC69, PRMT7, ZNF561, HLA-C, GINS3, PGD, SLC2A5, E2F1, LRRC34, CDCA7, IMPDH2, SYNE3, BRCA1, MTFR2, NUP37, CNOT4, CYFIP2, ADIPOR1, TRPC4AP, TDP2, KIF22, TSSK6, TRIP13, IPO11, IMPACT, FBXO5, BCAT2, VWA5A, RRM2, MAD2L1, LMNB2, ENGASE, UBE2S, ESPL1, HACD2, MIA2, CCNF, ZNF726, SELENOM, NEMP2, TOMM40L, H2AC6, LRRCC1, MIS18A, COL24A1, TAF7, LRR1, ARHGEF39, SASS6, DNAJC6, TEDC2, ARF4, OSCAR, NUP43, TAGLN, DIPK1A, TUBB4A, TGIF1, TPCN2, RAB24, NAP1L4, RANGAP1, E2F7, POLE3, CISD2, TACC3, PODXL2, GPATCH11, LANCL1, RBBP8, DNAI3, TMED2, XRCC5, CYP4X1, ZRANB2, POLA1, AKR1C3, GSTM3, RTN2, UBE2H, STARD10, EMC3, HASPIN, CEP152, POLQ, LRRC8D, RAB5B, GDAP1, POFUT2, STX3, KLF3, FN1, PFAS, RMI2, CD82, ZNF569, TPX2, DNAJC10, BLM, TBC1D7, EXOC6, HLA-B, TEDC1, DPCD, SAC3D1, MDM2, ERAP2, UBXN4, UGT3A1, CUL4A, GCDH, NASP, NEIL3, NEK8, CDIP1, ALDH3A2, GMNN, SCYL3, ATG7, KLHL12, PIF1, PARPBP, CENPE, DHX29, SFT2D2, POLE, DUT, PTP4A2, ANKRD9, ITGAD, MAP3K20, KIAA0825, HINT3, CDC20, CENPK, MMP24OS, GCNT3, MOGS, CNOT10, EXOSC8, AURKA, KHDRBS1, KIFBP, SCMH1, L1CAM, DYNC2I2, GPR183, GPR108, CLMP, NUP155, CLK3, TAF15, TADA2B, MYORG, REEP3, UBQLN2, TSPAN14, NT5C2, TTC17, PBK, TUBA1B, ZFAND3, GCLM, FEN1, P4HB, CDT1, PHKA1, ZMYM1, SMPD4, ALG9, FGFR1OP2, KIAA0319, CCDC18, RNF145, RPA3, SMTN, CENPL, ANKS6, TIMELESS, GGT1, HDHD5, EZH2, SMC4, SERTAD3, SESN2, ZNF273, USP1, PROS1, FANCG, WBP2, PARP1, UBE2F, ZMYM5, HAUS1, HROB, DNAJC5B, CTCF, C18orf54, TMEM109, CENPO, VANGL1, ABCA7, HACL2, ZNF101, RTKN, SGO2, LIG1, H2AZ1, CENPH, BCOR, DPY19L1, CCDC47, CENPM, GNB5, SAPCD2, HACE1, TRIB3, RECQL4, NUDT21, CHAC2, DEDD, FAM219A, ZNF93, ARHGEF9, ARHGAP17, ACAD11, VCF1, E2F8, H2BC12, CDCA5, RFC4, CKS1B, CEACAM3, ACOT9, COQ3, MLPH, CENPC, RBCK1, ERI2, RTN4IP1, LIN52, TUBB2A, CYB5R1, UCP2, CENPA, CDCA8, PIR, CEP170B, MT-ATP8, TCF19, SRBD1, ATOX1, CDCA2, GOSR2, SLC25A34, ADGRB1, DBF4B, CENPS, TIMM21, PDXK, RABAC1, TYMS, KCNIP2, CHAF1B, CHTF18, RNF149, CLASRP, C1orf56, ZNF746, SPP1, TLE4, ERO1B, ZNF429, TFDP1, NEMP1, CHIC2, DCTN4, KIF24, CDK9, REXO5, LENG8, IFNAR2, SCLT1, FOLR3, SHISA4, SSRP1, KNL1, FAF1, ZNF367, SUV39H2, VGLL4, STIL, PCLAF, NUP107, ADAM10, NT5M, ESCO2, CEP72, RHBDD2, MAP2K2, EFTUD2, TMEM150A, ASH2L, HTATSF1, KCNE1, SHTN1, EZR, KIF20B, SUV39H1, TPGS2, AURKB, PLA2G4C, ZBED11, DYM, LSM11, TCAIM, CAMP, PANK1, ICMT, KIFC1, DTYMK, BCL10, CCNA2, BRF2, ERO1A, RHNO1, SAP30, ALDH18A1, CLYBL, TSPAN12, SLC35E3, PSIP1, MAT2A, DARS2, CCNB1, BRME1, DOLK, ARL11, EIF2S3B, FPGS, BORCS7, C14orf119, RB1CC1, ZNF684, NEK2, CALM3, PLPP3, ETFDH, LGALS8, TMEM120A, PRADC1, TINF2, HIP1, PARP2, CTBP2, POGLUT3, EPHX4, VEGFA, COX19, TARS2, TNFRSF11A, OIP5, WDR90, OSGEPL1

Column: ADVS-10-2203053-s006.xlsx-Table_S3-Unnamed_18
Caption: RNA sequencing dataset of the discovery cohort, including 47 AMI‐mac and 20 Ctrl‐mac (Table **S4**)  Supporting Information  Click here for additional data file
Genes (43): STT3B, TOR3A, TTC38, UBE2G1, RWDD2B, OSBPL11, MAPK1, PSMB9, CLIP4, NRBF2, R3HCC1, SNTB1, TP53, GON7, KDM8, JAKMIP2, SPIRE1, ZFAND4, ACBD3, FOXP2, VPS53, ANKRD28, SLC17A5, PDXDC1, MAN1A1, DUSP3, CCDC28B, DTD2, RIOK3, AGPS, NOTCH4, GBA1, SAMD14, CBLN3, OAZ2, HS2ST1, ACER3, RAP2A, SOAT1, SLC2A1, YY1, SLCO4C1, FKBP15

Column: ADVS-10-2203053-s006.xlsx-Table_S3-Unnamed_19
Caption: RNA sequencing dataset of the discovery cohort, including 47 AMI‐mac and 20 Ctrl‐mac (Table **S4**)  Supporting Information  Click here for additional data file
Genes (65): TIMP1, ITGB3, MT1G, CXCL5, GLIPR2, TDO2, CD300LF, USP39, CA12, NKG7, AQP3, PCSK5, CCDC121, SNX25, UQCC2, ANXA1, KITLG, NRCAM, MMP3, DNAJB1, NLRP3, LAPTM4B, QPCT, ZNF558, VCAN, SMOX, GCAT, CHI3L2, PROKR1, MT1F, C1S, CSRP1, MT1M, CYBB, ALKBH2, MT1X, MMP10, TMEM236, ME3, KIAA1586, STAC, MT2A, FZD5, CCL23, PARP8, C1RL, CAMK1, CARD6, FCER2, TSPYL1, PAM, ZNF337, APP, ZNF761, MT1H, FGFRL1, NPTN, SLC24A3, SERPINA1, SLC39A7, MT1E, MARCO, CLEC12A, C1R, PAPSS2

Column: ADVS-10-2203053-s006.xlsx-Table_S3-Unnamed_20
Caption: RNA sequencing dataset of the discovery cohort, including 47 AMI‐mac and 20 Ctrl‐mac (Table **S4**)  Supporting Information  Click here for additional data file
Genes (403): GOLIM4, PFDN4, BICRAL, TCF12, RARS2, MRPL18, WBP4, ESF1, D2HGDH, TSR3, MAGOH, INTU, MRPL50, ZYG11B, TUT7, ZNF862, TMEM184B, VTA1, TMEM63A, GPRIN3, ZNF665, RERE, GARRE1, USP33, SEC14L1, KIF21B, HSPE1, SATB1, PDPR, GANC, TRNAU1AP, SNRPD3, UBALD2, DAP3, PTBP3, PSMG4, ZNF622, AHNAK2, P2RY2, ZNF586, FSAF1, DENND4C, HNRNPD, SNTB2, IMP3, CHMP5, IRF2BPL, CCZ1, SMAD1, GRK2, MAML3, DCUN1D5, NCKAP1L, TPP2, ZNF417, GALNT10, FIP1L1, STK36, DPY19L4, FSTL1, SF3B1, AREL1, SNAPC5, NCOR1, TTI2, DYNLT1, AATF, MZF1, PLGRKT, ABT1, CMTM4, OSBPL2, DDX19A, DSTYK, ERV3-1, SCAI, COA4, ZCCHC9, PARP4, LRCH4, SMG7, FCSK, TAF13, UBE3B, BAG1, BAG5, AIRIM, XRCC6, GOLGA7, SMARCC2, INTS15, CTDSP2, RPUSD4, IFT172, KATNIP, CSTB, EIF2AK4, SRSF9, BNIP1, CPSF2, CUL9, VCL, ATP7A, INPPL1, ZBTB33, QTRT1, ACTR10, MAN2A1, AAK1, H3-3B, LRRK1, COPA, NCOA7, WASF2, IGF1R, PPA1, PACS1, DOCK8, POLR1H, RSL1D1, TRAPPC9, RAP1GAP2, TMEM245, UPF3B, SBF2, OBSCN, OLA1, GTF2A2, PPP2CA, FRY, TLN1, PPARA, SPINDOC, TXNL4A, CPNE3, ARHGAP32, MED30, ARAP1, NOC4L, EIF2B1, RAPGEFL1, PRELID1, AGO1, CDK4, MED23, RHEB, ATP6V1G1, ERAP1, ARHGDIA, SMIM12, NAGK, CIRBP, DDX17, ZNF513, SECISBP2L, SUGT1, ZNF445, PRR12, DYNLL1, PPP2CB, UBE2B, EIF3J, PDRG1, ACAD10, ARHGEF40, CNOT1, HIGD1A, NFATC3, SNU13, DCAF10, ADCY7, TAF9, ZNF426, ACTN4, UBR5, MRTFB, ANKRD50, IFT140, TIMM9, MLEC, EIF1AX, NIT2, DUSP12, TRIAP1, KARS1, SNRNP27, GLRX3, MRPS18C, RBL2, SIK2, TCP11L2, ADD3, LSM1, CDK5RAP3, TMEM126A, UTRN, PLCB3, EXOC4, ARHGEF6, SEC24D, HNRNPDL, B4GALT4, RLIG1, PRRC2B, UNC13B, SRSF2, LAMTOR3, HERC3, MED10, MED12, SNRNP40, PITPNM1, DENND4A, CD46, MYO15B, USP22, CHMP4B, MED24, TBC1D5, C11orf58, SMIM30, FAM50A, TXNDC9, HEATR5A, KLHL18, PCGF6, VAMP3, ESS2, EIF4G3, RBM33, BUD31, ACP1, SNRPB2, MARF1, DOP1A, EIF1, IPO8, GTF3C6, PEF1, ZNF444, PPP2R3C, AGO4, HP1BP3, OGT, SRP19, SPTLC2, COG5, ARL2BP, IKZF1, ATG9A, PCGF1, PCMT1, EIF5B, DBT, TAF11, MPHOSPH6, ZFP62, ZNF496, EI24, COA6, DOCK11, ITGB4, SSH2, WDPCP, DNAJC8, YIPF5, PIK3R4, MLF1, ARRB1, NPM1, SLC12A4, RIOK1, STS, PUS3, TFCP2L1, MYO18A, FHIP2A, GAS2L3, INSR, LEPR, PDCD10, INPP5F, SEL1L, SOS2, MEGF8, GTF2E2, GLG1, PCM1, SELENOK, SLC25A26, MITD1, URI1, CRY1, WSB2, BRD9, PHF14, SLF2, EIF6, PPP1R2, B3GALT6, YWHAE, CCDC90B, TANC2, PET117, LNPK, VPS39, ANKRD44, PAN2, VSIG10, CETN3, DPP9, KIF13A, NSRP1, ATP13A1, EIF2S2, APEX2, TBC1D13, NOP56, RPRD2, SNRPG, SLC8A1, ZNF592, ZNF808, H6PD, HCN3, RWDD4, LRP1, ZNF609, NDUFAF2, ZC3H15, RPA2, CASC3, SSBP1, ZNF607, VBP1, ANGEL1, PDCL3, MEGF9, ZNF737, TMEM106B, MTMR12, ZBTB47, WDR31, VIM, CCDC59, RPP40, ATOSA, DNAJC2, UBLCP1, NHSL1, VPS4A, TIMM23, LGALS1, PLXNB2, MAVS, TTC1, EIF4EBP2, AK6, LTAP1, KHNYN, EGLN2, MRPL1, ATP9B, UBE2N, WDR7, SREK1IP1, DIP2A, TRA2A, PUM1, HSP90AA1, BCAP29, GMIP, INTS12, SEC62, CD84, SPG11, SNX4, MRPL32, TGOLN2, SUB1, LACTB, POU2F1, MARCHF6, CAPN5, TP53BP1, MRPL21, ZHX3, TMEM94, PUF60, UNC13D, CCDC6, LAMTOR5, SP1, UTY, NMI, SS18L2, SFR1, STARD3NL, FAM91A1, RIPOR1, TBPL1, TIPRL, ZNF675
